Paper: PMC11787142
Source: Rummagene, which extracts columns of genes from supplementary tables. Genes are given as human symbols even where the study used another organism, and not in the table's order.

Column: 12672_2025_Article_1833.nxml-Table_2-Gene
Genes (9): AOX1, CCND1, COL5A3, FGFR1, RNF169, RREB1, SLC17A2, SPIN2A, TNNI2
